Gene lists read by software from the paper's tables and supplementary files (Rummagene). Names were converted to human gene symbols, whatever the organism studied; row order is not kept.

Genes (17): EEF1D, TSNARE1, FAM135B, C8orf33, ZC3H3, FOXH1, ZFTRAF1, LYPD2, PLEC, MAF1, COL22A1, DGAT1, LY6D, SPATC1, ADGRB1, VPS28, RHPN1
Column: 13353_2015_Article_305.nxml--Gene_acronym
Caption: carried out for SNPs which were selected as significant by all three modles, i.e., M**2**  Annotation of SNPs significant in M2, M3, and M4. Genes significant for both MY and FY are marked in bold. For significant genes all SNPs located within intron/exon regions are listedFat yieldFOXH1CYHR1VPS28DGAT1MAF1SPATC1PLECMAPK15EEF1DZC3H3RHPN1LY6KLY6DLYPD2BAI1GPR20TSNARE1PTK2EIF2C2TRAPPC9COL22A1Milk yieldC8orf33FAM135B

Paper: PMC4830853
